Paper: PMC12484339
Gene lists read by software from the paper's tables and supplementary files (Rummagene). Names were converted to human gene symbols, whatever the organism studied; row order is not kept.

Column: 467_2025_6878_MOESM2_ESM.docx-0-ACE
Genes (14): ANKS3, ALG13, ARL6, APOL1, AGTR1, ACTN4, AGT, ANKS6, AHI1, ALMS1, ARL13B, ANLN, COQ8B, AGTR2

Column: 467_2025_6878_MOESM2_ESM.docx-0-B9D1
Genes (14): BBS7, B9D2, BBS5, BBIP1, CPLANE1, BBS1, BMP2, BBS12, BBS10, BBS4, BMP7, BMP4, CC2D2A, BBS2

Column: 467_2025_6878_MOESM2_ESM.docx-0-CD2AP
Genes (14): CITED1, CEP104, CDC5L, CSPP1, COQ6, CEP120, CEP41, CEP290, CEP164, CHD4, CEP83, CHD1L, CHRM3, CENPF

Column: 467_2025_6878_MOESM2_ESM.docx-0-CTDNEP1
Genes (14): DDX59, FGF20, FGF9, FGFR2, CXCR4, DSTYK, CXCL12, EP300, EYA1, DCDC2, FAT4, DYNC2H1, FAT3, FGF2

Column: 467_2025_6878_MOESM2_ESM.docx-0-FOXD1
Genes (14): HOXD11, GREM1, HNF1B, GATA3, GANAB, GRIP1, FRAS1, GDNF, FZD8, GLIS2, FREM1, FREM2, FZD4, HOXA13

Column: 467_2025_6878_MOESM2_ESM.docx-0-IFN2
Genes (14): IFT81, KIF14, IQCB1, ITGA8, KIAA0586, IFT122, IFT27, IFT172, INVS, INPP5E, LAMB2, IFT43, IFT140, ANOS1

Column: 467_2025_6878_MOESM2_ESM.docx-0-LMNA
Genes (14): NPHS2, NPHP3, MKS1, MKKS, MUC1, NEK1, MYO1E, MDM2, NPHP1, NPHP4, NEK8, LMX1B, LZTFL1, NODAL

Column: 467_2025_6878_MOESM2_ESM.docx-0-NUP107
Genes (13): BBS9, PDE6D, PAX2, REN, PODXL, PLCE1, PKD1, PAX8, NUP133, PKD2, OFD1, PKHD1, OSR1

Column: 467_2025_6878_MOESM2_ESM.docx-0-RET
Genes (13): ROR2, TBC1D1, ROBO2, SOX17, SPRY1, SIX5, ROR1, SLIT2, SIX2, SIX1, SALL1, SRGAP1, SDCCAG8

Column: 467_2025_6878_MOESM2_ESM.docx-0-TBX1
Genes (14): TRAP1, TCTN2, TMEM231, TMEM216, TBX18, TRIM32, TMEM237, TMEM138, TMEM67, TP53, IFT54, TCTN3, TRPC6, TNXB

Column: 467_2025_6878_MOESM2_ESM.docx-0-TSC1
Genes (14): UMOD, DYNC2I2, DYNC2I1, WDPCP, WNT4, WDR35, WNT5A, VANGL2, TTC21B, TTC8, UPK3A, WNT7A, WDR19, TSC2

Column: 467_2025_6878_MOESM2_ESM.docx-0-WNT7B
Genes (6): WNT9B, WT1, ZNF423, ZEB2, XPNPEP3, WNT11

Column: 467_2025_6878_MOESM3_ESM.docx-0-ACE
Genes (14): BBIP1, AGT, B9D2, ARL6, AHI1, AGTR2, ARL13B, ALG9, B9D1, ATXN10, ANKS6, ALMS1, AGTR1, ANKS3

Column: 467_2025_6878_MOESM3_ESM.docx-0-BBS1
Genes (14): CPLANE1, BBS2, BBS12, CCDC28B, C2CD3, BBS4, BBS5, BBS7, CFAP410, CDC5L, BBS10, CC2D2A, CEP19, CENPF

Column: 467_2025_6878_MOESM3_ESM.docx-0-CEP41
Genes (14): CSPP1, CITED1, DSTYK, DDX59, CHD1L, DCDC2, CHRM3, CTDNEP1, CEP120, CEP83, CHD4, CEP290, CEP104, CEP164

Column: 467_2025_6878_MOESM3_ESM.docx-0-DYNC2H1
Genes (14): EXOC8, DZIP1L, FAN1, FGF20, EYA1, FGFR2, EXOC4, FGF9, EVC, EVC2, FRAS1, EP300, FREM2, FREM1

Column: 467_2025_6878_MOESM3_ESM.docx-0-GANAB
Genes (13): HPRT1, IFT27, GATA3, GDNF, HYLS1, IFT43, HOXA13, CILK1, GLIS3, HNF1B, GRIP1, GLIS2, ARHGAP35

Column: 467_2025_6878_MOESM3_ESM.docx-0-IFT80
Genes (14): IQCB1, ANOS1, IFT122, KIF14, INPP5E, IFT140, IFT81, JAG1, INVS, LIFR, KIAA0586, KIF7, ITGA8, IFT172

Column: 467_2025_6878_MOESM3_ESM.docx-0-LMNA
Genes (14): NEK1, NPHP3, MKKS, PAX2, OFD1, PAX8, NPHP1, LMX1B, NPHP4, MKS1, PBX1, LZTFL1, MUC1, NEK8

Column: 467_2025_6878_MOESM3_ESM.docx-0-PDE6D
Genes (13): ROBO2, REN, PKD1, SEC61A1, PKHD1, SCLT1, SARS2, PKD2, SDCCAG8, PIBF1, SALL1, RET, BBS9

Column: 467_2025_6878_MOESM3_ESM.docx-0-SIX1
Genes (14): TBX1, SRGAP1, SPRY1, TBX18, TCTN3, TCTN2, TBC1D32, SLIT2, TMEM67, TCTN1, TBC1D1, SIX5, SOX17, SIX2

Column: 467_2025_6878_MOESM3_ESM.docx-0-TMEM107
Genes (14): TMEM237, IFT54, TNXB, TMEM231, TSC2, TMEM216, TMEM138, UMOD, TSC1, TTBK2, TTC21B, TTC8, TRIM32, VANGL2

Column: 467_2025_6878_MOESM3_ESM.docx-0-WDPCP
Genes (8): DYNC2I2, WDR19, XPNPEP3, ZNF423, DYNC2I1, WDR35, WNT4, WT1

Column: 467_2025_6878_MOESM4_ESM.docx-0-ACE
Genes (17): ACTG2, ANKS6, BBIP1, AGTR1, AGT, ALG8, B9D2, ATXN10, ARMC9, AHI1, ARL13B, B9D1, ALG9, ALMS1, AGTR2, ARL6, ARL3

Column: 467_2025_6878_MOESM4_ESM.docx-0-BBS1
Genes (17): BBS10, CENPF, BBS4, CEP41, BBS2, CCDC28B, C2CD3, CDC5L, BBS12, BICC1, BBS9, BBS5, CFAP418, BBS7, CPLANE1, CC2D2A, CDKN1C

Column: 467_2025_6878_MOESM4_ESM.docx-0-CEP83
Genes (17): CHRM3, DZIP1L, DNAJB11, CEP290, CHD1L, CITED1, DDX59, CEP104, DSTYK, CHD4, DCDC2, CSPP1, CEP164, CEP120, CHD7, DYNC2H1, CRB2

Column: 467_2025_6878_MOESM4_ESM.docx-0-EP300
Genes (17): EXOC4, FGFR2, FGFR1, GANAB, GEN1, GDF11, FAN1, EXOC8, EVC, GDNF, GATA3, FRAS1, FGF20, FREM1, FREM2, EYA1, EVC2

Column: 467_2025_6878_MOESM4_ESM.docx-0-GFRA1
Genes (17): GPC3, HNF1B, IFT27, IFT74, GREM1, INF2, HPRT1, HYLS1, GLIS3, GRIP1, IFT52, GLIS2, IFT57, HPSE2, IFT43, HOXA13, GREB1L

Column: 467_2025_6878_MOESM4_ESM.docx-0-IFT80
Genes (17): INTU, IFT172, INPP5E, KIF14, IFT122, KATNIP, KIAA0753, INVS, KIAA0586, IFT140, JAG1, ANOS1, ITGA8, KIF7, LMX1B, IFT81, IQCB1

Column: 467_2025_6878_MOESM4_ESM.docx-0-LRIG2
Genes (17): NEK8, MUC1, PDE6D, NPHP4, NPHP1, LZTFL1, NOTCH2, NPHP3, MKS1, PBX1, OFD1, PAX2, LRP5, MKKS, MAPKBP1, NEK1, PAX8

Column: 467_2025_6878_MOESM4_ESM.docx-0-PIBF1
Genes (17): RET, SIX5, SOX9, SIX1, RPGRIP1L, SEC61A1, SDCCAG8, SIX2, PKD2, ROBO2, REN, SARS2, PKD1, PKHD1, SALL1, SLIT2, SCLT1

Column: 467_2025_6878_MOESM4_ESM.docx-0-SOX11
Genes (17): TBX1, TBX18, TMEM107, TBC1D32, TMEM216, TMEM237, TMEM138, SRGAP1, TCTN1, TCTN3, TCTN2, SPRY1, TMEM67, DYNLT2B, SOX17, SUFU, TMEM231

Column: 467_2025_6878_MOESM4_ESM.docx-0-TNXB
Genes (18): WDPCP, TTC8, WNT4, WT1, DYNC2I2, TSC1, VANGL2, TRIM32, DYNC2I1, UMOD, IFT54, UPK3A, TSC2, WDR19, ZNF423, XPNPEP3, TTC21B, WDR35

Column: 467_2025_6878_MOESM5_ESM.docx-0-ACE
Genes (14): AGTR2, ARMC9, ARL13B, ARL6, ALG9, AGT, ALMS1, ACTG2, ANKS6, ARL3, ALG8, ADAMTS9, AHI1, AGTR1

Column: 467_2025_6878_MOESM5_ESM.docx-0-ATXN10
Genes (14): B9D2, B9D1, BBS12, C2CD3, BBS2, CPLANE1, BBS7, BBIP1, BICC1, BBS9, BBS5, BBS1, BBS10, BBS4

Column: 467_2025_6878_MOESM5_ESM.docx-0-C8orf37
Genes (14): CCDC28B, CEP104, CEP41, CEP83, CC2D2A, CHD4, CEP290, CHD1L, CDC5L, CDKN1C, CHD7, CEP120, CEP164, CENPF

Column: 467_2025_6878_MOESM5_ESM.docx-0-CHRM3
Genes (14): DCDC2, EVC2, EVC, EXOC8, DSTYK, EXOC4, EP300, DZIP1L, CSPP1, DDX59, CRB2, DYNC2H1, DNAJB11, CITED1

Column: 467_2025_6878_MOESM5_ESM.docx-0-EYA1
Genes (14): GEN1, GLIS2, FGF20, GFRA1, FREM2, FGFR1, FAN1, GANAB, GDF11, GDNF, FREM1, FRAS1, FGFR2, GATA3

Column: 467_2025_6878_MOESM5_ESM.docx-0-GLIS3
Genes (14): IFT43, GPC3, IFT27, GRIP1, IFT57, INF2, HPRT1, HYLS1, HOXA13, GREB1L, GREM1, HNF1B, HPSE2, IFT52

Column: 467_2025_6878_MOESM5_ESM.docx-0-IFT74
Genes (14): IFT122, IFT172, ANOS1, IFT140, JAG1, INTU, IFT81, INPP5E, KATNIP, ITGA8, INVS, IQCB1, IFT80, KIAA0586

Column: 467_2025_6878_MOESM5_ESM.docx-0-KIAA0753
Genes (14): KIF7, MKS1, LRP5, NEK8, LMX1B, MKKS, LZTFL1, LRIG2, MUC1, NEK1, NOTCH2, KIF14, NPHP1, MAPKBP1

Column: 467_2025_6878_MOESM5_ESM.docx-0-NPHP3
Genes (14): REN, PBX1, PIBF1, OFD1, ROBO2, PKD1, RPGRIP1L, PAX2, PKD2, NPHP4, PAX8, PKHD1, PDE6D, RET

Column: 467_2025_6878_MOESM5_ESM.docx-0-SALL1
Genes (14): SON, SLIT2, SIX2, SOX17, SRGAP1, SIX1, SEC61A1, SOX9, SIX5, SDCCAG8, SCLT1, SPRY1, SARS2, SOX11

Column: 467_2025_6878_MOESM5_ESM.docx-0-SUFU
Genes (14): DYNLT2B, TNXB, TMEM107, TCTN2, TBC1D32, TMEM237, TBX1, TMEM138, TMEM216, TBX18, TCTN1, TMEM67, TMEM231, TCTN3

Column: 467_2025_6878_MOESM5_ESM.docx-0-TRAF3IP1
Genes (14): TRIM32, DYNC2I2, WDR19, UPK3A, WNT4, WDPCP, TSC1, TTC8, UMOD, VANGL2, TTC21B, WDR35, DYNC2I1, TSC2

Column: 467_2025_6878_MOESM6_ESM.docx-0-ACE
Genes (19): B9D1, ALG8, ADAMTS9, AGTR2, ALG9, ATXN10, AGTR1, ALMS1, BBIP1, ARL3, ANKS6, ARL6, ARMC9, ACTG2, BBS1, ARL13B, AHI1, B9D2, AGT

Column: 467_2025_6878_MOESM6_ESM.docx-0-BBS2
Genes (19): CFAP418, BBS4, CC2D2A, CDKN1C, CPLANE1, BBS12, CENPF, BBS10, C2CD3, CEP120, CCDC28B, CEP104, BBS7, BICC1, CDC5L, CEP41, BBS9, BBS5, CEP83

Column: 467_2025_6878_MOESM6_ESM.docx-0-CEP164
Genes (19): CLCN5, CHD1L, DDX59, DSTYK, CRB2, EP300, CSPP1, CHD7, EVC, DYNC2H1, DCDC2, DNAJB11, CHRNA3, CHRM3, DYNC2LI1, CITED1, CEP290, CHD4, DZIP1L

Column: 467_2025_6878_MOESM6_ESM.docx-0-EVC2
Genes (19): FREM1, FGF20, FRAS1, GFRA1, FAM149B1, GATA3, FGFR1, GLIS3, GDNF, FGFR2, FAN1, EXOC4, FREM2, EYA1, GLIS2, EXOC8, GANAB, GDF11, GEN1

Column: 467_2025_6878_MOESM6_ESM.docx-0-GPC3
Genes (19): IFT57, GRIP1, HPSE2, IFT140, IFT52, IFT80, IFT74, GREM1, IFT81, HOXA13, HYLS1, HPRT1, HNF1B, INF2, HOXA11, GREB1L, IFT27, IFT43, IFT122

Column: 467_2025_6878_MOESM6_ESM.docx-0-IFT172
Genes (19): LMX1B, KIAA0753, LZTFL1, LRIG2, INVS, INTU, KATNIP, IQCB1, KIAA0586, ITGA8, MAFB, JAG1, MKKS, ANOS1, INPP5E, KIF7, KIF14, LRP5, MAPKBP1

Column: 467_2025_6878_MOESM6_ESM.docx-0-MKS1
Genes (19): NPHP1, MUC1, OCRL, PBX1, NEK8, PAX8, NRIP1, NPHP3, REN, NPHP4, PKD2, PDE6D, PKD1, PAX2, NEK1, PKHD1, NOTCH2, PIBF1, OFD1

Column: 467_2025_6878_MOESM6_ESM.docx-0-RET
Genes (19): SOX11, SLIT2, SALL1, SCLT1, SARS2, RPGRIP1L, ROBO2, SLC20A1, SIX2, SIX5, SIX1, SOX9, SPRY1, SOX17, SDCCAG8, SON, SEC61A1, SRGAP1, SUFU

Column: 467_2025_6878_MOESM6_ESM.docx-0-TBC1D32
Genes (19): TCTN1, IFT54, DYNLT2B, TBX1, TCTN3, TMEM237, TMEM107, TSC2, TMEM231, TCTN2, TMEM67, TBX18, TRIM32, TMEM216, TMEM138, TBX6, TTC8, TSC1, TNXB

Column: 467_2025_6878_MOESM6_ESM.docx-0-TTC21B
Genes (12): WDR35, UPK3A, WDPCP, DYNC2I2, WNT4, XPNPEP3, DYNC2I1, ZNF423, VANGL2, UMOD, WT1, WDR19

Column: 467_2025_6878_MOESM7_ESM.docx-0-ACE
Genes (15): AGTR2, ACTG2, ALG9, ARL3, ARMC9, AGTR1, ARL6, AHI1, ANKS6, ATXN10, B9D1, ALG8, ARL13B, AGT, ALMS1

Column: 467_2025_6878_MOESM7_ESM.docx-0-B9D2
Genes (15): BBS2, BBS10, C2CD3, BBS9, BBS4, CCDC28B, BBS12, BBS7, CPLANE1, CC2D2A, ZNG1A, BICC1, BBIP1, BBS5, BBS1

Column: 467_2025_6878_MOESM7_ESM.docx-0-CDC5L
Genes (15): CLCN5, CHD1L, CEP104, CHRM3, CHD4, CHD7, CEP120, CEP290, CFAP418, CEP83, CDKN1C, CEP164, CHRNA3, CEP41, CENPF

Column: 467_2025_6878_MOESM7_ESM.docx-0-CRB2
Genes (15): DYNC2LI1, EVC2, DZIP1L, EVC, DSTYK, EXOC4, DCDC2, FAM149B1, EXOC8, EP300, CSPP1, DNAJB11, DYNC2H1, DDX59, EYA1

Column: 467_2025_6878_MOESM7_ESM.docx-0-FAN1
Genes (15): FRAS1, FREM2, GDNF, GANAB, FGF20, GLIS3, GDF11, GLIS2, FGFR2, GREB1L, GFRA1, FREM1, GPC3, GATA3, FGFR1

Column: 467_2025_6878_MOESM7_ESM.docx-0-GRIP1
Genes (15): HOXA11, IFT74, HNF1B, IFT27, IFT43, HPSE2, HYLS1, IFT81, IFT122, IFT52, HOXA13, INF2, IFT57, IFT80, HPRT1

Column: 467_2025_6878_MOESM7_ESM.docx-0-IFT140
Genes (15): LMX1B, IFT172, INTU, LMOD1, IQCB1, INVS, ANOS1, INPP5E, KIAA0586, KIF7, KATNIP, JAG1, ITGA8, KIAA0753, KIF14

Column: 467_2025_6878_MOESM7_ESM.docx-0-LRIG2
Genes (15): MYLK, LZTFL1, MYL9, MYH11, MUC1, NOTCH2, NPHP1, MKKS, NEK1, NPHP3, MKS1, MAFB, MAPKBP1, NEK8, LRP5

Column: 467_2025_6878_MOESM7_ESM.docx-0-NPHP4
Genes (15): PKD2, PKD1, RPGRIP1L, PKHD1, NRIP1, ROBO2, REN, PDE6D, PAX2, PAX8, OCRL, RET, PBX1, OFD1, PIBF1

Column: 467_2025_6878_MOESM7_ESM.docx-0-SALL1
Genes (15): DYNLT2B, SCLT1, SON, SARS2, SEC61A1, SDCCAG8, SUFU, TBX1, SOX17, SIX2, SIX5, SOX9, TBX18, TCTN1, SIX1

Column: 467_2025_6878_MOESM7_ESM.docx-0-TCTN2
Genes (15): TSC2, IFT54, TMEM138, TCTN3, TSC1, TRIM32, TTC8, TMEM237, TMEM107, TOGARAM1, TTC21B, TNXB, TMEM67, TMEM231, TMEM216

Column: 467_2025_6878_MOESM7_ESM.docx-0-UMOD
Genes (11): DYNC2I1, DYNC2I2, WDR19, WNT4, WT1, VANGL2, WDR35, UPK3A, XPNPEP3, ZNF423, WDPCP
